Paper: PMC8421417 (part 2 of 3)
Source: Rummagene, which extracts columns of genes from supplementary tables. Genes are given as human symbols even where the study used another organism, and not in the table's order.

Column: 41467_2021_25624_MOESM5_ESM.xlsx-4_DEGs_RES-B_vs_LNCaP-Unnamed_1
Caption: clusters (Fig. 3b) defined by sets of marker differentially expressed genes (DEGs; Supplementary Data **2**)  Supplementary Data 2
Genes (788): RPS15, POP5, LUZP2, UFC1, H1-0, MYL6, RAP1B, RSL24D1, MT1F, EIF5, FASTK, RPL34, SERP1, LAMTOR5, CLNS1A, PRKDC, RPLP0, SH3GLB1, RPS5, CCND1, TMSB4X, TARS1, NUDC, RIOK3, SDF2L1, RNASEH2B, CYC1, ADH5, REPS2, CLIC1, MICU2, DNAJC12, PYGB, MRPS6, PCMT1, SAYSD1, WASHC3, DEGS1, RPL3, ENO1, NAA38, BDP1, CBFA2T2, TTC3, PPP1R16A, ALDH1A3, CFAP69, CACYBP, ARFGEF1, CHCHD2, PUS7L, RPS23, SLC44A1, SLC16A1, PDIA4, MRPL57, TWF1, BCAS2, UQCR11, DENND1B, GTF2H2, GALNT7, RPL23, FDPS, NUCB2, TUBA1A, ARPC5L, MYO6, GSR, ETV1, RPS14, MT-ND1, SQSTM1, RPLP2, GSTK1, RPL23A, ENC1, SRSF2, GRN, COX7C, ACSM3, BZW1, CTNNA1, NUCLEOLIN, EIF3D, GUK1, HEBP2, ITM2B, NSD3, GTF3A, FAH, SCOC, SDF4, PBK, AGTRAP, CCNG1, ATF6, MT-CYB, BNIP3L, GLMP, SEC61G, FBL, GSTM3, MAPK6, LTN1, SPON2, LONP1, ID3, RRP36, AKR1A1, ARHGEF26, MAFB, TMED3, YBX1, TMPRSS2, ARL6IP5, NKX3-1, RPL36, CXXC5, ADRM1, PLPP1, MYO1C, EXOSC1, ACTG1, BROX, RPS2, HMGXB4, DBI, EIF6, GPX4, SRM, ORMDL2, DSG2, ADRA2A, JUND, GPRC5C, MIA2, ALDH3A2, EIF4G2, TFPI, UQCRH, EIF1, SELENOF, KCNMA1, C1orf53, LGALS8, RPL9, GRINA, PSMD7, EIF4A2, FTH1, BTG3, KPNA2, NDUFB1, DAAM1, EIF3L, FOLH1, MT-ND4, ZBTB16, CAMK2N1, ERP29, ATP5PO, SEC11C, SCP2, ERBB3, CD9, COLEC12, FUS, MPC2, HSP90AA1, RPL18A, ACOT13, SNX3, TRIM27, ATG101, GLYATL2, TAF1D, CMBL, IRF2BP2, PCNA, NUPR1, TMBIM6, PEG3, RNF11, ZNF677, PRDX2, PSMG1, PPA2, MTDH, AIDA, HLA-A, MAP1B, TIMM10, LEPROTL1, DYRK4, CILK1, SFPQ, TCEA3, CDC5L, RPS19, VKORC1, JPT1, ZNHIT1, ARF1, HSPA9, PROM2, REEP5, MANF, H1-10, LMAN2, SERINC1, RAC3, TXNRD1, COX17, DHX9, RPL26, NQO1, PCLAF, TPM3, VPS26A, NOP56, RPS28, NR2F2, ABHD2, CANX, MT1G, DNAJB11, FAU, MACROD1, STXBP5L, RBM8A, GCHFR, KLHDC3, RPS3, UQCR10, ATP6V0E1, MLEC, TMEM59, PNRC1, KDM5B, DNPEP, PALMD, SLC52A2, NQO2, ERGIC2, TRIM45, CETN2, RPS8, CCDC80, DUSP4, MEA1, TPD52L1, MAL2, PPIC, AARS1, ARHGAP29, SAT1, PRXL2A, PSMB1, AIG1, EPRS1, SERPINB6, LIN7A, HOXB13, PLPP5, RPL28, EHF, RPL36A, RPS13, TSC22D1, TPR, H2AJ, ZNF706, MIF, HLA-B, EMP2, ADGRG6, TPI1, MAPKAPK2, ALDH9A1, RPL5, GSTA4, PPIF, HSPE1, ITPRID2, SARAF, RPL39, GASK1B, PSME2, RPS3A, COX20, RPL15, BEX2, HSPA5, MRPL15, GNG5, C15orf61, MAOA, TXN, IGFBP5, PSAP, GOLGA3, COQ8A, ASAH1, FH, POLR2L, JTB, MAGEA10, DENR, CDC42, SRP9, HOMER2, EPHX1, GLRX3, CNOT2, PRMT1, MZT2B, TMED2, RPS16, IGFBP3, RPN1, MMAB, TCEA1, CD24, HTATIP2, BUB3, RPS25, ADRB2, IDH1, ADGRV1, RPL7L1, DPYSL2, TRAM1, KTN1, BTF3L4, ZBTB20, HINT2, CHPT1, PTGFR, BEX4, HSP90B1, TMEM258, NOL7, HNRNPU, EIF3F, P4HB, STUB1, MRPL2, GALNT2, SLC25A6, RAMP1, SUGP2, HSP90AB1, ARHGAP6, AGA, GFUS, S100A11, GLO1, UBE2J2, RCN2, MDK, SYNE2, CCDC28B, DNTTIP2, ATP6V1G1, DNAJA1, SF3B5, MCCC1, UQCRQ, BARD1, SSR1, RPL37A, EFNA5, MPC1, SERBP1, CEBPD, SEC11A, SELENOK, EIF4EBP1, NDUFB4, SMC4, HMGB1, IER5L, SHTN1, GNG12, RPL37, PSMA5, EEF1A1, ATG3, MICOS10, NCAM2, CUTA, SPATS2L, PSENEN, TMEM144, CFL1, GAPDH, ARMCX3, HMGN3, LAMP2, ODF2L, RETREG1, BAMBI, PTP4A2, UBB, SVIP, RPL10, ANK3, DNAJC10, TTC6, AADAT, DEPDC1, USP16, TUBB4B, ANKRD13D, GTF2E2, TUBB, ATP5F1B, PPP3CA, BTG1, C6orf62, RASSF3, TBL1XR1, LGMN, TSPAN8, MT-CO1, UBE2S, YWHAB, DGKH, GMNN, PHLDA3, OCIAD2, NUDT8, MAP1LC3B, HSPB1, CNOT7, CCT8, TM7SF2, PARP1, INSIG2, GSTO1, OGFRL1, SERINC2, DNPH1, H2AZ1, IMPA2, SEL1L, SCAND1, LDHB, USP54, DSC2, YIPF3, SYCE3, HES6, DAXX, DNAJB1, MT-CO3, TK1, RPL31, ELK4, SELENOM, ATOSA, TLE1, CCPG1, UBE2E3, PARK7, CCT2, YTHDF2, NAP1L1, SOD1, CALM1, STMN1, SLC22A3, MRPL58, LMO4, ISCU, ARL1, JUN, ATP2B1, APPL1, SPINT1, H4C3, FKBP10, SERF2, PCMTD1, DDX5, ZNF503, STK39, PDCD5, PPP1R14B, KLK2, SCCPDH, PTMA, PRAC2, MSRB2, IQGAP2, MKNK2, KRT18, ATP6V1E1, ARRDC3, MBOAT2, SNU13, ARL2, RPL21, SLC7A11, PFN1, RPSA, CNTLN, SELENBP1, RPS15A, C1orf35, SBDS, IBTK, COX8A, KRT8, RPL4, AK6, EVA1B, ODC1, CRELD2, TMEM125, NT5C, RBBP4, SRSF7, EIF5A, NDUFA3, NADK2, MRPL55, CD164, MTX1, TOP1, MRPS34, EIF3H, SHOC2, SRRM1, SEC61A1, ATP5PF, SCGB1D2, GULP1, VPS29, DDIT4, CCDC85B, MRPL14, VEGFA, EMG1, HMGN1, APRT, HERPUD1, FYRD1, KLK3, TPM4, KLK4, TAX1BP1, NETO1, CSTB, LPAR3, RPS11, PHF20, GOLIM4, NACA, TRPM4, ENDOD1, RPN2, MAN1A2, FNDC10, PLP2, THRAP3, SYNCRIP, DSEL, LIMCH1, CCT3, TUBA1B, CTSB, AR, TBPL1, MLF2, TMEM14A, EIF4A1, LAMA3, MT-CO2, C1orf122, ATP5F1E, MGST1, UQCC2, VWA1, XBP1, GCLM, PHGDH, ARPC5, TOX3, RNF41, TIMM17A, RNF187, SEC61B, RPS21, PPM1K, DDIT3, ACLY, HES1, HSPD1, NDUFS6, ACADM, RPL35, NDUFB9, SLPI, NDUFS5, NHERF1, RAN, SH3GLB2, LAGE3, ATP5MG, PIK3C2A, CCNB1IP1, UTRN, TOR1AIP2, STEAP2, HNRNPA1, DNAJC1, S100P, ATP11A, TXNIP, HES4, HSPH1, AP1S1, ARV1, ZNF587, TCEAL3, PDIA6, HNRNPM, DPM1, RPL32, NDUFB10, IFITM2, RPL13A, RPS9, ADD3, TMEM208, UAP1, H2AC25, RHOC, NUP93, PRDX1, MMP16, CPNE3, MAT2A, WNT5A, MAD2L1, HADHA, IRAK1, MYCBP2, HADHB, METTL26, SLC45A3, RPL7A, TMEM70, PURA, HSPA1B, HOXA10, RBX1, RPL29, RPL18, TP53I11, SNRPE, PPIA, PIK3R3, DNAJC3, ENAH, H3-3A, CREB3L4, LRIF1, HSPA8, KIF5B, BCLAF1, PRAC1, SQLE, DYNLL1, SLC25A37, CDK1, SEC63, TAOK3, HDLBP, KIF22, FKBP4, COX7A2, PLA2G2A, SESN3, SMIM14, GTF3C6, MAGEA3, BLVRB, EPCAM, FNDC3A, RPS27L, COX4I1, KLHL35, C1QBP, SYNGR1, CALR, DDOST, PTGR1, EID1, ATP6V0B, H1-2, GGCT, PRKACB, CEBPG, MACROH2A1, RPS24, MARCKS, GATA2, PTPRR, MAGT1, MIA3, CRYL1, RPS29, GNAS, NFIB, IRF6, GDF15, POMP, ABCC4, ZBTB43, PSMC2, RRP15, ANKRD29, VAV3, KCNN2, RER1, RPS27A, AMD1, ZFP36L1, PDLIM2, NIPSNAP3A, DNAJB14, COPE, H2AC20, ATP1B1, RPS4X, DSTN, ACYP2, ECHS1, AURKAIP1, HAX1, LRRN1, ATP5IF1, H3-3B, EIF3A, RAP2B, SLC38A2, DCTN6, RPS12, RHOB, FNBP4, HMGB2, ARF4, MAP1LC3A, SORD, SSBP3, RPL27A, IGFBP2, SAP18, VIM, TUBA4A, RAB21, EFNA1, KCNG1, RPS27, ANXA7, HMGCS2, STEAP1, MARCKSL1, LYPLAL1, RPL41, NUDT4, RAB5IF, SMAP1, FAM229B, FSAF1, EEF1D, TP53INP1, CKB, HLA-C, MORF4L2, SRP19, MESP1, SEPHS2, LASP1, GHITM

Column: 41467_2021_25624_MOESM6_ESM.xlsx-Gene_signatures-Unnamed_1
Caption: and PROSGenesis, we included (1) NEPC markers (Supplementary Fig. 1g), (2) a BRCAness gene signature**3**  Supplementary Data 3
Genes (87): BNIP3L, AIDA, FAM162A, AR, MIA3, PLAAT3, MAP1B, FASN, TUBA1A, AMD1, SPON2, TXNIP, ACLY, IRF6, HLA-A, P4HB, GAPDH, TMEM123, MME, BNIP3, MXI1, PGAM1, ATP1B1, SYT4, GDF15, LMO4, ZFP36L1, HPN, DEGS1, BTG1, LDHA, INSIG2, CAMK2N1, PDK1, ENO1, TPI1, VEGFA, ENC1, SOX4, AK4, CKB, TFF3, DSP, KLK2, MT1F, JUN, MYO6, PGM1, FADS2, MKNK2, PGK1, PLA2G2A, ERO1A, SCD, GLO1, ZKSCAN1, DDIT4, DARS1, ABHD2, ARLN, GPI, EFNA1, NDRG1, P4HA1, MT2A, JUND, KLK3, TMEM141, PPP2R2A, NETO1, PLOD2, ANKZF1, SEC61G, SLC16A1, PKM, VGLL4, HLA-B, MT1X, PFKP, TMSB10, EGFR, ALDOC, CCNI, KLK4, SAT1, PIAS2, TSC22D1

Column: 41467_2021_25624_MOESM6_ESM.xlsx-Gene_signatures-Unnamed_2
Caption: and PROSGenesis, we included (1) NEPC markers (Supplementary Fig. 1g), (2) a BRCAness gene signature**3**  Supplementary Data 3
Genes (38): ABRACL, MARCKSL1, RPL7, SELENBP1, ST3GAL1, CBLN2, SEMA3C, UGT2B11, CKB, GNAI1, RDH10, ADD3, DDC, UGT2B15, SOX4, FTL, GSTA1, LDHB, CD24, HSPA8, TMSB4X, ATXN7L3B, IGFBP5, CHPT1, PAGE1, SESN3, NR2F1, PITX1, CITED2, TUBA1A, EIF1B, ASPH, TMSB10, ATP2B1, VIM, IGFBP2, MDK, LGALS1

Column: 41467_2021_25624_MOESM6_ESM.xlsx-Gene_signatures-Unnamed_3
Caption: and PROSGenesis, we included (1) NEPC markers (Supplementary Fig. 1g), (2) a BRCAness gene signature**3**  Supplementary Data 3
Genes (113): FBXO9, PRUNE2, P4HB, PPIB, NIPSNAP3A, KRT18, BROX, LAMP2, MID1, PARK7, ANKRD29, BARD1, MYL6, LMO4, PDIA6, MRPL41, NOP10, LTN1, MT-ND1, MT-CO3, MAP1B, SPON2, HSP90B1, COA3, LYPLAL1, DENND1B, SYT4, HMGCS2, CCT8, ITM2B, MANF, CAMK2N1, SCP2, SMIM14, ARFGEF1, INSIG2, H3-3A, LRRN1, SEC61B, ADRA2A, MICOS10, DNPH1, ANK3, GSTA4, ATP6V1G1, LCP1, ADGRV1, AR, GLO1, MAT2A, ARRDC3, SDF2L1, ATG3, ATP1B1, MT-CO1, WNT5A, DBI, ARPC5, HERPUD1, DNAJC3, CREB3L4, COX7A2, SELENBP1, ARF4, TOX3, GTF3C6, PDIA4, LAMA3, TIMM17A, AGTRAP, GUK1, C1orf122, CRELD2, RDH11, LAMTOR5, SSR1, ZBTB43, MIA3, MRPL57, AP1S1, VAV3, TSC22D1, CHCHD2, CSTB, RAP2B, CALD1, HSPA5, MRPL20, AIDA, S100A11, ATP11A, GOLIM4, TMEM59, PLA2G2A, TMEM14A, CALR, ATP6V0E1, ZNF503, ENAH, DDOST, TMED2, PDIA3, GASK1B, TMEM144, MLEC, ARHGAP29, ARL6IP5, MYDGF, TSPAN8, SEC11C, MRPL55, HOXA10, HSP90AB1

Column: 41467_2021_25624_MOESM6_ESM.xlsx-Gene_signatures-Unnamed_4
Caption: and PROSGenesis, we included (1) NEPC markers (Supplementary Fig. 1g), (2) a BRCAness gene signature**3**  Supplementary Data 3
Genes (44): LIMCH1, BTG1, RPL34, STEAP2, SLC7A11, TMED3, SORD, H2AJ, NFIB, ADGRG6, UTRN, PRAC1, STEAP1, VTA1, PPP3CA, NCAM2, EIF4A2, TXNRD1, RPS13, GDF15, DEGS1, PURA, MYO6, TMEM205, SLC22A3, RPLP2, TSC22D3, NUPR1, RPS25, HES4, BDP1, MME, FOLH1, FTH1, MAOA, KLK2, H2AC25, NEDD4L, PEG3, NUP93, BLOC1S6, SAT1, GRB10, RPS3

Column: 41467_2021_25624_MOESM6_ESM.xlsx-Gene_signatures-Unnamed_5
Caption: and PROSGenesis, we included (1) NEPC markers (Supplementary Fig. 1g), (2) a BRCAness gene signature**3**  Supplementary Data 3
Genes (167): RBM8A, STMN1, SAPCD2, HMMR, LMNB1, TUBB4B, RDM1, SLTM, SMC2, PARPBP, HMGN2, UBE2T, TPX2, H2AX, PCLAF, G2E3, SGO2, CENPW, MKI67, CENPH, GGCT, SRSF3, PRAC2, BIRC5, ISOC2, MRPL51, CCNB1, CKAP2, CEP55, EMC9, KIF20B, TUBB, CEP70, CDC20, NUSAP1, CDCA3, RAD51C, HMGB1, SFPQ, HP1BP3, TOP2A, RPA3, CCNB2, HLTF, ANP32E, DEPDC1, TROAP, ASPM, JPT1, H3-3B, TACC3, DIAPH3, ARL6IP1, CDKN3, CKLF, MARCKS, DLGAP5, CENPA, ANP32B, MTHFD2, H2AZ2, NMU, GTSE1, HNRNPA2B1, PTGES3, TYMS, TIMM10, LSM5, TMPO, NUDT1, SGO1, NEK2, DYNLL1, NUCKS1, BUB1, HNRNPM, BCL2L12, KPNA2, HMG20B, H1-10, CENPE, ECT2, KIF14, GSPT1, SLC3A2, KNSTRN, BUB3, SACK1D, MAT2A, NDC80, MT2A, DDX39A, PLK1, CCT5, TUBA1C, DNAJA1, CDCA2, EXOSC8, GPSM2, CALM2, CKAP5, DTYMK, PTTG1, LSM4, SMC4, AURKA, HNRNPH3, SPAG5, CNIH4, KRT10, TUBA1B, KIF4A, CENPM, HMGB2, NASP, TCEA1, CENPF, PTMA, TK1, H2AZ1, NCAPG, NCAPD2, ZWINT, PSAT1, CACYBP, ODC1, SPDL1, SRP9, HNRNPA3, MAL2, PSIP1, CBX3, MAD2L1, ATP5IF1, UBE2C, CKS1B, ARHGAP11A, LBR, TXNDC12, PBK, DEPDC1B, HSP90AA1, HINT2, HNRNPR, RAD21, SEPTIN7, NUDCD2, UBE2S, SKA2, RACGAP1, RAN, DEK, GGH, CKS2, RANBP1, ILF2, RHEB, CENPU, PRR11, LSM3, CENPN, CCDC34, FOXM1, NUF2, CBX1, HMGB3, SNRPB

Column: 41467_2021_25624_MOESM6_ESM.xlsx-Gene_signatures-Unnamed_6
Caption: and PROSGenesis, we included (1) NEPC markers (Supplementary Fig. 1g), (2) a BRCAness gene signature**3**  Supplementary Data 3
Genes (67): CFAP69, NCAM2, STEAP1, HMOX1, FAM111A, RASSF3, PURA, MYO6, OCLN, SNRPN, RAMP1, CCND1, MPC2, NETO1, H1-2, NRP1, DSC2, RPLP2, LIMCH1, NUCB2, RPL41, PPFIA2, AIDA, LRBA, BLOC1S6, SLC22A3, PRAC1, NDUFB4, RPS25, RPS3A, PLGRKT, BTG1, DSEL, TM7SF2, KLK3, STEAP2, SAT1, FOLH1, GULP1, RLN1, GCHFR, TXNRD1, GDF15, ETV1, RPL23A, TMED3, SLC30A4, TMEM205, BDP1, MME, LUZP2, RPS24, MESP1, PEG3, DEGS1, RPL7A, PPP3CA, IFITM3, RPS28, GTF2H2, RPL4, NAP1L1, METRN, H2AJ, RPS13, RPS3, SLC4A4

Column: 41467_2021_25624_MOESM6_ESM.xlsx-Gene_signatures-Unnamed_7
Caption: and PROSGenesis, we included (1) NEPC markers (Supplementary Fig. 1g), (2) a BRCAness gene signature**3**  Supplementary Data 3
Genes (43): ASNS, APRT, PPP1R16A, CHPT1, KLHL35, CSTB, NQO1, RNF187, BEX2, FTH1, UGT2B11, EIF1B, SELENBP1, ARL1, GPX4, TM7SF2, UGT2B15, MAB21L4, LDHB, RAMP1, PCK2, CKB, SQSTM1, DBI, PAGE1, MGST1, EPHX1, HSPA8, HSPD1, EPRS1, ATP2B1, ADD3, GSTA1, ASPH, ATG3, ASS1, SDSL, TARS1, ATF4, GNAI1, TMSB4X, ATP5F1B, DDIT3

Column: 41467_2021_25624_MOESM6_ESM.xlsx-Gene_signatures-Unnamed_8
Caption: and PROSGenesis, we included (1) NEPC markers (Supplementary Fig. 1g), (2) a BRCAness gene signature**3**  Supplementary Data 3
Genes (86): WDHD1, TK1, CDK1, LSM4, UNG, CHEK1, PCLAF, DEK, BRCA1, SMC1A, GMNN, CDT1, RFC2, NCAPD3, NASP, SMC3, VRK1, MRPL17, XRCC2, PRKDC, TUBA4A, FAM111B, EMP2, RAD51C, CKS1B, SLBP, BRCA2, DUT, MCM5, RANBP1, TYMS, ORC6, RRM2, CHAF1A, NOP56, MCM4, HELLS, E2F1, DNMT1, TUBA1B, USP1, MCM6, CENPM, BRI3BP, GINS2, CENPU, PCNA, CLSPN, HSP90AA1, TUBB, RPA2, CKB, ATAD5, SRSF2, PGP, RFC1, FIGNL1, CDC6, FUS, SMC2, RRM1, H2AZ1, UBE2T, MCM7, RMI2, FEN1, DTL, NOLC1, ATAD2, CDK4, MAD2L1, DNAJC9, CENPX, MCM10, BARD1, H4C3, ASF1B, DCTPP1, TUBG1, CDCA7, RFC4, MSH6, ZWINT, DHFR, CDC45, MCM3

Column: 41467_2021_25624_MOESM6_ESM.xlsx-Gene_signatures-Unnamed_9
Caption: and PROSGenesis, we included (1) NEPC markers (Supplementary Fig. 1g), (2) a BRCAness gene signature**3**  Supplementary Data 3
Genes (276): POLD3, ORC6, NUF2, DDIT4, XRCC5, TOPBP1, UBC, CENPM, TUBG1, FOXM1, TPX2, PCNA, LRRCC1, GGCT, HSP90AA1, EXOSC8, H1-2, CENPX, SYNE2, CHAF1A, MXD3, CHEK1, CKS2, CDC45, SNRPD1, MCM10, HIRIP3, GDF15, LSM8, CKAP2, RAD23A, C21orf58, FANCD2, ZWINT, H4C3, CEP55, COMMD4, TUBB, HAT1, H1-5, FAM111B, PARP2, RFC5, EZH2, SGO2, ASPM, CDCA4, RANBP1, DLGAP5, HADH, CDKN3, CDT1, MAD2L1, SMC4, CENPF, MCM7, RBBP4, RBM8A, ASF1B, DTL, CDK4, SPC25, CENPK, CDC6, LMNB1, SPAG5, H2AX, SMC1A, DDIT3, MNS1, CEBPB, TACC3, TCF19, CCDC34, RBBP8, SUZ12, CENPL, DYNC2I2, HMGB2, SUPT16H, GINS2, EIF4EBP1, VRK1, HNRNPD, POLQ, HES4, RAD51AP1, CKS1B, CDCA5, CBX5, POC1A, NSD2, PSIP1, XRCC2, CDCA2, RTKN2, CMC2, BTG3, STMN1, DNMT1, CCNA2, RAD51C, PRKDC, HMGB1, HJURP, RACGAP1, HELLS, MTHFD2, VPS29, SMC3, LRR1, ITGB3BP, TRIB3, ATAD5, SSRP1, MEA1, NASP, JUND, HMGN2, CDKN2D, FEN1, SIVA1, YEATS4, FDPS, SRSF7, H2AC20, MGME1, NCAPD3, KPNA2, ECT2, ALYREF, DTYMK, SRSF10, TIMELESS, ANLN, NCAPD2, RHEB, NDC80, SLC3A2, GINS1, FUS, MCM4, RBBP7, DHFR, KIF4A, ANP32B, CEP78, RFC2, FANCI, TCOF1, UBE2T, CDCA3, PCLAF, DSN1, WDHD1, CENPU, DUT, PPM1G, SGO1, TOP2A, UBE2C, TUBA1C, RFC1, TUBA4A, ESCO2, NUCKS1, SASS6, PSMC3, ATAD2, LSM2, THRAP3, CEBPG, FIGNL1, RRM1, MND1, H1-10, CCNB2, H2AZ1, KIF2C, PGP, CENPH, DNAJC9, NUSAP1, BUB1B, KIF22, MT2A, EIF5, TMEM107, MIS18A, SNRPG, SAC3D1, PA2G4, DIAPH3, SHCBP1, DEK, ANAPC11, CDK5RAP2, SPC24, CENPW, PBK, SMC2, GTSE1, EBP, TMEM106C, YWHAH, RFC4, GMNN, LSM3, RPA2, KMT5A, UBE2S, LSM4, HLTF, TUBB4B, NFATC2IP, CACYBP, CLSPN, USP1, MYBL2, DBF4, TTF2, TYMS, BRCA1, TUBA1B, CDCA8, H2AZ2, IDH2, CSE1L, RPA3, MIS18BP1, BIRC5, KIF11, SLBP, SKA2, TK1, CCDC14, RRM2, SNRPB, HMMR, ANP32E, ZDHHC12, TRIR, RAD21, PRIM1, FBXO5, MCM3, CKAP2L, AURKB, CEP57, DDX39A, KIF20B, TMPO, CENPN, NCAPG, NUDT1, H1-0, GGH, BRCA2, PKMYT1, MKI67, E2F1, H1-4, RMI1, CDK1, NCAPG2, CTCF, ACAT2, PSMC3IP, MELK, PHGDH, CENPE, CARHSP1, KNL1, CKLF, EMP2, BUB3

Column: 41467_2021_25624_MOESM6_ESM.xlsx-Gene_signatures-Unnamed_10
Caption: and PROSGenesis, we included (1) NEPC markers (Supplementary Fig. 1g), (2) a BRCAness gene signature**3**  Supplementary Data 3
Genes (92): HERPUD1, RTN4, S100P, TRPM4, GULP1, MME, BEX2, NUPR1, PLAAT3, FTH1, MT1G, PSAT1, PHGDH, STEAP1, TRIB3, H2AJ, NAALADL2, TCEA1, ETV1, AIG1, TPD52L1, SNRPN, FBXL17, MAP1LC3B, GFPT1, CAMK2N1, MAOA, SEPHS2, ASNS, PRDX5, MORF4L1, NUCB2, HES4, PRUNE2, MYO6, NDUFB4, COX5A, SYT4, DNPH1, ARFGAP3, UAP1, PLCB4, TMED10, DDIT3, CHCHD10, KLK3, RTN3, MB, NARS1, MPHOSPH6, EIF1, PRAC1, FAM177A1, COMTD1, SPON2, MAPK6, GDF15, SQSTM1, CLGN, RNF187, NQO1, STEAP2, REXO2, FXYD3, PCK2, ARFGEF3, CCPG1, RBCK1, GHITM, PKIB, FBXO9, ZYX, COX7A2, VEGFA, AARS1, TMED3, ME1, GNL3, EIF4EBP1, GSTA1, H2AC25, BLVRB, ASS1, MMP16, CPNE3, HSPA9, ADGRG6, ARG2, MRPS35, CLDN7, SCCPDH, CIB1

Column: 41467_2021_25624_MOESM6_ESM.xlsx-Gene_signatures-Unnamed_11
Caption: and PROSGenesis, we included (1) NEPC markers (Supplementary Fig. 1g), (2) a BRCAness gene signature**3**  Supplementary Data 3
Genes (282): ZWINT, OIP5, SMC1A, PARPBP, DCP2, FTH1, CENPE, ASPM, HLTF, HES6, CDC20, UQCC2, HMGB1, ESCO2, CTCF, FANCI, SCLT1, TTF2, CDKN3, STMN1, SAP30, PIMREG, CEBPB, BRCA2, NUF2, TMEM106C, RANGAP1, ANP32B, C21orf58, CENPM, CKLF, AURKB, SLC7A11, SAPCD2, TUBA1B, PRPSAP1, RTKN2, CDC25C, TRIB3, RRM1, DEPDC1B, SLC3A2, JPT1, CCDC34, DESI2, FBXO5, LSM8, ZNF714, CIT, RBM8A, HMGN2, CKAP2L, PCM1, KIF20B, TUBB, C9orf40, KNL1, UBALD2, HMG20B, KIF14, H2AZ2, FOXM1, KMT5A, MIS18BP1, MT2A, ARL6IP1, GTSE1, HP1BP3, GOT1, NUCKS1, C2orf69, UBE2C, DLGAP5, RDM1, NMU, CDC25B, H2AZ1, POLQ, TPX2, BIRC5, PBK, RACGAP1, MTHFD2, PLK1, CCDC18, BUB1, CMC2, MYEF2, BRD8, GPSM2, SHCBP1, ARHGEF39, CCNB1, ASNS, CDKN2D, CENPW, ANAPC11, HMGB3, ORC6, TGIF1, NEK2, CNIH4, HIRIP3, LBR, GCLM, TPR, TCEA1, MKI67, H4C3, KNSTRN, INCENP, DIAPH3, DBF4, MXD3, ZMYM1, CEP70, STIL, MIS18A, CKAP5, GGH, TUBB4B, CDK1, CIP2A, KIF22, CCNF, CDCA5, KIF18A, NSD2, ECT2, EXOSC8, PSIP1, UBE2T, CCNA2, RANBP1, WSB1, CCSAP, PSMC3, CKAP2, SPC24, BCL2L12, ILF2, SGO1, KIAA0586, H2AX, CENPL, MED7, AURKA, HMGB2, YWHAH, TMEM107, ANP32E, NUDT1, USP1, GGCT, SPDL1, VRK1, PSAT1, CBX5, EZH2, MND1, CEP57, CDCA8, CALM2, NCAPG2, SEPTIN7, DEPDC1, LMNB1, RHEB, TUBA1C, PSRC1, G2E3, CDC27, MAL2, HNRNPA2B1, KIF15, PTTG1, TIMM10, NCAPD3, LSM5, EHF, TOP2A, H1-5, GAS2L3, NUDCD2, ZDHHC12, PRR11, REEP4, CDCA2, CALM3, CKS1B, KIF11, CENPK, POC1A, RAD51C, CDKN1B, ARHGAP11A, CENPN, DCAF7, SGO2, RAD51AP1, RNF26, ATAD2, PLEKHA5, CDCA3, WEE1, CEP55, KPNA2, SPC25, EMC9, CENPU, IER5L, CBX1, BUB1B, TROAP, EIF4EBP1, KIFC1, ARHGAP21, DEK, UBE2S, NCAPH, SPAG5, LSM3, CKS2, SKA2, BUB3, DHFR, KIF2C, CEBPG, HJURP, SMC4, SACK1D, DTYMK, NQO1, TUBG1, SMC2, KIF4A, MYBL2, RAD21, TMPO, NCAPG, H1-10, NUSAP1, VDAC3, DCTN3, MARCKS, CENPA, SLTM, PRC1, CCNB2, HMMR, DDX39A, RHNO1, DYNLL1, COQ2, KIF23, CENPF, UACA, MAD2L1, GMNN, ANLN, MGME1, TXNDC12, KIF20A, TYMS, PIF1, CDK5RAP2, PCLAF, TK1, ITGB3BP, LSM4, TTK, SIVA1, NDC80, DYNC2I2, NCAPD2, RSRC1, SMTN, RPA3, TACC3, PRAC2, CENPH, MELK

Column: 41467_2021_25624_MOESM6_ESM.xlsx-Gene_signatures-Unnamed_12
Caption: and PROSGenesis, we included (1) NEPC markers (Supplementary Fig. 1g), (2) a BRCAness gene signature**3**  Supplementary Data 3
Genes (121): PLOD2, ILF2, H2AZ2, HNRNPA2B1, HSP90B1, PIAS2, CTNNA1, BNIP3, PTTG1, SLC6A8, VGLL4, NASP, DDIT4, TSC22D1, PFKP, H1-0, HSPA5, BIRC5, TAX1BP1, AMD1, PKM, DCTN3, MANF, PGAM1, BDP1, DYNLL1, PGK1, GDF15, PDK1, KLK4, HNRNPH3, IARS2, GATA2, PLOD1, FADS1, MIF, TMSB10, FADS2, XBP1, UBC, JUND, PDIA3, ENSA, SEC61G, GAPDH, ABHD2, SSR1, STMN1, FDPS, EGLN1, BNIP3L, IRF2BP2, TMEM123, KIAA2013, MYO6, AK4, HNRNPR, PTMS, HNRNPA3, KLK2, CENPF, GPI, ALDOC, MT1X, RPA3, IDI1, SOX4, ENAH, TXNIP, TPI1, ARLN, MT2A, EHF, TUBA1B, VEGFA, TMEM59, TFF3, BAMBI, HLA-A, EFNA1, EFNA3, VKORC1, FAM162A, SCD, BZW1, RAB13, HNRNPK, PRAC2, PDIA6, MKNK2, CENPW, ARL6IP1, ANP32E, KLK3, PIK3R3, SEL1L, DARS1, NMU, CDKN3, PTMA, ACLY, DSP, ENO1, LDHA, HMGB1, NUCKS1, HMGN1, ARRDC3, COX20, HMGN2, UBE2S, P4HA1, ERO1A, INSIG1, H2AZ1, ANKZF1, FASN, HDGF, ZFP36L1, NDRG1, KTN1

Column: 41467_2021_25624_MOESM6_ESM.xlsx-Gene_signatures-Unnamed_13
Caption: and PROSGenesis, we included (1) NEPC markers (Supplementary Fig. 1g), (2) a BRCAness gene signature**3**  Supplementary Data 3
Genes (157): CHCHD10, NDUFB4, GDF15, NAALADL2, RPL7A, SLC22A3, RLN1, PHGDH, UAP1, TCEA1, SLC4A4, COMTD1, PLGRKT, GULP1, NUPR1, RTN4, LUZP2, NAP1L1, SORD, SAT1, COX7A2, GTF2H2, CIB1, PRUNE2, HMOX1, FXYD3, SLC30A4, PCK2, RNF187, PSAT1, GRB10, MRPS35, ARG2, DSC2, RPS13, PPP3CA, S100P, PURA, NETO1, DEGS1, NUP93, MT1G, SCCPDH, ARFGAP3, TMED10, BLVRB, SPON2, SNRPN, CCPG1, GNL3, RAMP1, CAMK2N1, OCLN, FOLH1, ARFGEF3, MPHOSPH6, RPS28, EIF4A2, HSPA9, ASNS, RPL34, TMEM205, FAM177A1, DNPH1, TSC22D3, MB, FBXL17, TXNRD1, PPFIA2, NQO1, RPS3A, PRAC1, TRIB3, PLCB4, CCND1, REXO2, BDP1, KLK2, HERPUD1, RPS3, TPD52L1, SEPHS2, LIMCH1, ME1, TRPM4, MORF4L1, AIG1, BLOC1S6, H1-2, AIDA, NARS1, RTN3, EIF4EBP1, BEX2, RASSF3, AARS1, GSTA1, STEAP2, ZYX, STEAP1, RPL23A, CLDN7, NCAM2, CPNE3, NUCB2, PKIB, PLAAT3, MESP1, ADGRG6, UTRN, KLK3, MMP16, GHITM, MAP1LC3B, GFPT1, PRDX5, ETV1, EIF1, BTG1, SYT4, METRN, H2AC25, MAOA, COX5A, RPS25, MAPK6, ASS1, RPL41, MME, PEG3, MPC2, TM7SF2, IFITM3, VTA1, RBCK1, RPLP2, CFAP69, SQSTM1, H2AJ, FBXO9, NRP1, FTH1, DDIT3, RPS24, LRBA, VEGFA, SLC7A11, FAM111A, MYO6, TMED3, DSEL, GCHFR, NFIB, HES4, RPL4, CLGN, NEDD4L

Column: 41467_2021_25624_MOESM6_ESM.xlsx-Gene_signatures-Unnamed_14
Caption: and PROSGenesis, we included (1) NEPC markers (Supplementary Fig. 1g), (2) a BRCAness gene signature**3**  Supplementary Data 3
Genes (175): MDK, CITED2, MYL6, SEMA3C, AIDA, DNAJC3, CCT8, TOX3, PCK2, VIM, ADGRV1, PPP1R16A, ARL1, HERPUD1, NQO1, ATP2B1, TARS1, TMEM59, RDH10, ATF4, RDH11, GASK1B, ASPH, ATXN7L3B, HMGCS2, ATP5F1B, MGST1, ZNF503, H3-3A, NR2F1, LYPLAL1, ATP6V0E1, ARRDC3, CALD1, PDIA6, CKB, ATG3, GSTA1, HSP90B1, MARCKSL1, LGALS1, S100A11, ZBTB43, TMSB10, TMEM144, SQSTM1, SEC11C, CHCHD2, LMO4, LAMP2, CHPT1, DENND1B, MAB21L4, GSTA4, LAMTOR5, SSR1, PRUNE2, MT-ND1, ARL6IP5, TMED2, AP1S1, FTL, RPL7, GUK1, P4HB, SMIM14, AR, TUBA1A, DDOST, IGFBP2, ATP1B1, ARPC5, GNAI1, EPRS1, IGFBP5, CD24, CSTB, SPON2, LCP1, PAGE1, CRELD2, MRPL57, SOX4, SDSL, MRPL41, HSPD1, MLEC, PLA2G2A, TMEM14A, PARK7, ST3GAL1, KLHL35, CBLN2, CREB3L4, MRPL55, ARF4, MYDGF, HOXA10, APRT, GPX4, COX7A2, ASS1, WNT5A, C1orf122, RAMP1, DNPH1, MID1, UGT2B15, VAV3, GLO1, PDIA4, HSPA8, HSP90AB1, TM7SF2, LAMA3, COA3, ENAH, NIPSNAP3A, BROX, PPIB, FTH1, TMSB4X, ASNS, AGTRAP, FBXO9, TSC22D1, INSIG2, ARHGAP29, ARFGEF1, MANF, SDF2L1, SEC61B, ANK3, ADRA2A, ATP11A, ABRACL, UGT2B11, LTN1, TIMM17A, PITX1, RAP2B, DDC, LRRN1, BEX2, MAT2A, EPHX1, DBI, CAMK2N1, NOP10, RNF187, SCP2, ANKRD29, PDIA3, HSPA5, MICOS10, MT-CO1, GOLIM4, KRT18, MRPL20, LDHB, SELENBP1, SESN3, DDIT3, BARD1, CALR, MT-CO3, MIA3, SYT4, ITM2B, GTF3C6, ATP6V1G1, EIF1B, ADD3, TSPAN8, MAP1B

Column: 41467_2021_25624_MOESM6_ESM.xlsx-Gene_signatures-Unnamed_15
Caption: and PROSGenesis, we included (1) NEPC markers (Supplementary Fig. 1g), (2) a BRCAness gene signature**3**  Supplementary Data 3
Genes (554): RBBP4, INSIG1, TFF3, CEP78, CDCA3, COQ2, TUBA4A, CDCA7, THRAP3, RPA2, CARHSP1, PCLAF, NFATC2IP, PARP2, TPI1, CIP2A, CKS2, SLC6A8, CEP55, TOP2A, GINS1, CCNB2, TYMS, MME, SEPTIN7, SRSF10, NCAPG2, TACC3, CKAP5, NSD2, PGK1, MT1X, ATAD2, SMC4, NOP56, HNRNPD, FADS1, FAM111B, SASS6, CBX1, EZH2, PRPSAP1, P4HA1, RSRC1, POLQ, GPI, VGLL4, CDC6, PTGES3, CDCA5, PLOD1, PIF1, MCM10, KLK4, TSC22D1, SMC3, HIRIP3, AK4, DTL, GDF15, XRCC2, VKORC1, DHFR, ESCO2, HDGF, RHEB, TK1, C21orf58, RFC1, GMNN, NCAPD3, FASN, CALM3, C2orf69, TIMM10, GGCT, H2AZ2, SSRP1, NUF2, PRR11, H1-4, LSM4, TIMELESS, CENPX, DUT, CDC20, SLC16A1, ATP1B1, STMN1, DYNLL1, CAMK2N1, LRRCC1, REEP4, CEBPG, CCNA2, COX20, GLO1, UBE2T, DESI2, ZFP36L1, KIF14, IER5L, EIF4EBP1, CCDC14, SAPCD2, SRSF7, G2E3, LSM8, DBF4, SGO2, SLC7A11, MIA3, SOX4, TRIR, RPA3, CDT1, KIF20A, BCL2L12, PLA2G2A, TUBB4B, CDC25B, KIF15, EFNA1, PTMS, UBALD2, BUB3, LSM3, HNRNPK, PSIP1, HNRNPC, CENPU, KLK3, RACGAP1, SAP30, TMEM59, POC1A, HP1BP3, TUBA1C, ATP5IF1, ALYREF, TTF2, KIF4A, HLA-A, RAD21, H1-10, MCM7, CEP57, PLAAT3, BRCA2, NDRG1, RDM1, RBBP7, CCSAP, MKNK2, HSP90B1, KTN1, DSP, EBP, EGLN1, JUN, SFPQ, HADH, SCLT1, PHGDH, KLK2, TROAP, FANCI, H3-3B, MT2A, TUBA1A, CKLF, TXNIP, CENPA, CDC45, WEE1, TRIB3, DEK, EPHX1, DDIT3, SMTN, TGIF1, MAT2A, ISOC2, HSP90AA1, PDIA3, GINS2, BRCA1, CEP70, KIF22, SAC3D1, DYNC2I2, RNF26, LSM5, BUB1, TMEM106C, CKS1B, ECT2, CDCA4, MAD2L1, ASNS, MNS1, MCM3, SPC25, MYEF2, NUDCD2, PPM1G, ASPM, HLA-B, MTHFD2, RAD51C, CCNI, ARHGAP11A, RRM1, HLTF, RFC5, ARLN, PRAC2, SMC1A, AURKB, H4C3, NEK2, CDC25C, TMEM141, BUB1B, CENPN, HAT1, NCAPH, CENPL, KIF23, DCTPP1, MKI67, ZKSCAN1, PIMREG, YEATS4, NMU, MSH6, MIS18A, TOPBP1, FAM162A, CBX5, PARPBP, DEGS1, INCENP, H2AX, NETO1, RAD51AP1, BAMBI, H2AZ1, CLSPN, LRR1, NQO1, AR, FADS2, KMT5A, RRM2, CCNF, TMEM107, LSM2, ANKZF1, HJURP, CCT5, CHEK1, HSPA5, RBBP8, DNAJC9, KNSTRN, KIFC1, ENAH, UBC, ILF2, EMC9, DDIT4, RFC2, EMP2, PGP, GPSM2, DSN1, BDP1, MELK, ASF1B, INSIG2, RAB13, ARL6IP1, ENSA, IRF6, SSR1, CENPH, BZW1, MCM6, USP1, IRF2BP2, DCP2, HES4, ALDOC, AMD1, UBE2S, HMGB1, EGFR, IDH2, ITGB3BP, SUPT16H, SNRPB, PA2G4, CTCF, SIVA1, RAN, RBM8A, LMO4, P4HB, HPN, UNG, KIF11, TCF19, WDHD1, DTYMK, SRSF2, ANAPC11, XBP1, FOXM1, DNMT1, PPP2R2A, CDK1, GATA2, RTKN2, DIAPH3, TUBG1, FDPS, CACYBP, CDCA8, NUCKS1, ANLN, CENPE, PTMA, NUSAP1, VDAC3, EIF5, MRPL51, SYT4, PGM1, CDK5RAP2, BARD1, SAT1, MYBL2, HMGN1, CCDC34, MIF, XRCC5, CENPK, BRD8, JUND, FBXO5, CBX3, NCAPD2, H2AC20, STIL, PBK, ABHD2, E2F1, CDC27, CNIH4, PIAS2, PRKDC, CDKN3, BTG3, HES6, UACA, HMG20B, TPX2, GOT1, PTTG1, PGAM1, GAS2L3, SEC61G, MED7, MND1, CCNB1, DDX39A, MT1F, KIF2C, MCM4, HNRNPA3, NCAPG, HMGB2, TUBB, HNRNPA2B1, VPS29, PSMC3, SLBP, SPDL1, CHAF1A, PRIM1, RMI2, PIK3R3, SLTM, WSB1, ARRDC3, HNRNPH3, YWHAH, TMSB10, ZNF714, CTNNA1, CEBPB, MIS18BP1, CMC2, FEN1, CDKN1B, ARHGAP21, JPT1, CCDC18, OIP5, ACAT2, PCNA, ZMYM1, SHCBP1, FANCD2, H1-5, VRK1, KIAA0586, FTH1, CALM2, HELLS, PDIA6, MGME1, MYO6, UQCC2, DARS1, NDC80, MANF, MCM5, PDK1, BRI3BP, CENPM, EXOSC8, PKMYT1, TTK, CENPW, TXNDC12, MXI1, PCM1, SNRPG, SGO1, CDKN2D, BNIP3, HMGB3, SPAG5, DLGAP5, RANBP1, GAPDH, TAX1BP1, UBE2C, SEL1L, DEPDC1B, POLD3, GGH, ANP32E, RANGAP1, SCD, ARHGEF39, LDHA, ATAD5, CSE1L, SKA2, KIAA2013, MARCKS, KRT10, NASP, CKB, RHNO1, ASPH, EHF, FUS, KIF18A, RMI1, VEGFA, KPNA2, LMNB1, SNRPD1, TCEA1, CENPF, MAP1B, EFNA3, GCLM, CDK4, CKAP2L, GSPT1, MRPL17, IARS2, HNRNPR, NOLC1, PSAT1, SPC24, MEA1, PFKP, PAGE1, CIT, PLK1, MAL2, DCTN3, H1-2, CDCA2, ENC1, ACLY, HINT2, PLEKHA5, TCOF1, PSRC1, ENO1, SACK1D, AURKA, SRSF3, GTSE1, H1-0, BTG1, DEPDC1, IDI1, MXD3, PRC1, ERO1A, SMC2, SYNE2, AIDA, C9orf40, SPON2, SUZ12, SRP9, LBR, FIGNL1, ORC6, HMGN2, PLOD2, DCAF7, ANP32B, PKM, NUDT1, BNIP3L, ZDHHC12, ODC1, TMPO, TUBA1B, KNL1, KIF20B, ZWINT, CKAP2, BIRC5, TMEM123, SLC3A2, DNAJA1, TPR, RFC4, HNRNPM, RAD23A, PSMC3IP, HMMR, COMMD4

Column: 41467_2021_25624_MOESM6_ESM.xlsx-Gene_signatures-Unnamed_16
Caption: and PROSGenesis, we included (1) NEPC markers (Supplementary Fig. 1g), (2) a BRCAness gene signature**3**  Supplementary Data 3
Genes (17): DYNLL1, CKAP5, NCAPD2, CENPE, CCNB2, CDC20, UBE2S, PLK1, MKI67, CCNB1, HMMR, DLGAP5, ODC1, CENPF, CD81, PTTG1, TUBA1C

Column: 41467_2021_25624_MOESM6_ESM.xlsx-Gene_signatures-Unnamed_17
Caption: and PROSGenesis, we included (1) NEPC markers (Supplementary Fig. 1g), (2) a BRCAness gene signature**3**  Supplementary Data 3
Genes (36): ATP2A2, HSPA5, MCM2, ENO1, GOT1, P4HA1, SCD, GSK3B, SDF2L1, DHFR, MCM4, BUB1, NUPR1, EBP, ME1, PSMC4, PGK1, AK4, GPI, TUBG1, PLK1, PSAT1, DHCR24, ACLY, CCNG1, PDAP1, LDHA, IGFBP5, PGM1, CALR, ALDOA, HSP90B1, RRM2, TPI1, AURKA, HMBS

Column: 41467_2021_25624_MOESM6_ESM.xlsx-Gene_signatures-Unnamed_18
Caption: and PROSGenesis, we included (1) NEPC markers (Supplementary Fig. 1g), (2) a BRCAness gene signature**3**  Supplementary Data 3
Genes (42): SNAP25, CDC25B, FGF9, CHGA, APLP1, SEZ6, SH3GL2, DLL3, TUBB2B, SOX2, EZH2, AURKA, SRRM4, ELAVL3, TOX, IGFBPL1, FANCL, KCNC1, INSM1, FAM161A, CRMP1, ELAVL4, PCSK2, UNC13A, ENO2, PCSK1, MYCN, TMEM145, AP3B2, ASCL1, NPPA, NKX2-1, RUNDC3A, SYP, RNF183, TUBB3, NPTX1, STMN1, INA, CCDC88A, DNMT1, PHF19

Column: 41467_2021_25624_MOESM6_ESM.xlsx-Gene_signatures-Unnamed_19
Caption: and PROSGenesis, we included (1) NEPC markers (Supplementary Fig. 1g), (2) a BRCAness gene signature**3**  Supplementary Data 3
Genes (31): NAP1L2, SLC44A4, ZBTB16, GLUD1, ZG16B, SLC45A3, EPHX2, KLK3, AR, ERGIC1, LATS2, HOXB13, C1orf116, CCND1, GRTP1, NKX3-1, STEAP2, ADRB2, STEAP1, PLPP1, ACP3, PMEPA1, RGS10, YAP1, SYNGR2, ALDH6A1, HPN, RILPL2, SPDEF, HOMER2, ICAM3
